Paper: PMC3198897
Source: Rummagene, which extracts columns of genes from supplementary tables. Genes are given as human symbols even where the study used another organism, and not in the table's order.

Column: 1744-9081-7-43.nxml--Gene; 1744-9081-7-43.nxml--Unnamed_0
Caption: error rate at 0.05, and the prevalence of the disorder at 0.008, http://pngu.mgh.harvard.edu/~purcell/gpc/, Table **4**  The deviation from Hardy-Weinberg Equilibrium (X2, more than 3.84 represents the significant deviation from HWE at 0.05 p-value) and genetic power for investigated samples (prevalence = 0.008, type II error = 0.80, general 2df, alpha = 0.05)DRD2GRIN2BTPH1MTHFRDTNBP1DRD4
Genes (6): MTHFR, GRIN2B, DRD4, DTNBP1, DRD2, TPH1
